Paper: PMC8671007
Gene lists read by software from the paper's tables and supplementary files (Rummagene). Names were converted to human gene symbols, whatever the organism studied; row order is not kept.

Column: fcell-09-767668.nxml--Regulators
Caption: effect of m6A, m5C, and m1A related to initiation and progression of HCC in **Table 2**  The association of m6A, m5C, and m1A methylation in HCCALKBH5METTL3YTHDF3METTL14YTHDF1FTONSUN2NSUN4ALYREFTRMT6
Genes (10): YTHDF3 ALYREF FTO ALKBH5 NSUN2 METTL3 METTL14 NSUN4 YTHDF1 TRMT6
